Gene lists read by software from the paper's tables and supplementary files (Rummagene). Names were converted to human gene symbols, whatever the organism studied; row order is not kept.

Genes (5): ACKR2, DIO2, DIO3, MAB21L3, UBA7
Column: ijn-13-6531.nxml--Formulation; ijn-13-6531.nxml--Unnamed_0
Caption: as response variable: a score, from 0 to 10, was given as reported in **Table 3**  Mean values (±SD; n=3) of viscosity at 1,000 s−1, pseudoplasticity index, surface tension, and conductivity of each ALG/DEX formulationD1D2D3D4D5D6D7D8

Paper: PMC6198875
